Paper: PMC7705055
Gene lists read by software from the paper's tables and supplementary files (Rummagene). Names were converted to human gene symbols, whatever the organism studied; row order is not kept.

Column: mmc10.xlsx-MCODE-Symbol
Caption: Supplementary Table 10
Genes (13): PTCH1, CNOT6L, TNRC6A, TNRC6B, MAPK1, CNOT7, ITCH, TGFBR1, YWHAQ, FRS2, ENAH, FGFR1, FGF7
